Paper: PMC5283830
Source: Rummagene, which extracts columns of genes from supplementary tables. Genes are given as human symbols even where the study used another organism, and not in the table's order.

Column: elife-19032-supp2.xlsx-Extended_Data_Table_2_txt-Unnamed_2
Caption: significant enrichment in interactors with roles in RNA processing, metabolism, and splicing (Figure 3a,b; **Supplementary file 2**)  Protein complexes overrepresented in the Zfp106 interactome.List of protein-protein pairs in protein complexes from the CORUM database that are overrepresented in the Zfp106 interactome. Proteins are indicated by Uniprot accession number and gene name, protein complexes by CORUM protein complex ID and name.DOI: http://dx.doi.org/10.7554/eLife.19032.016
Genes (19): DDX17 FUS HDAC1 HNRNPC HNRNPK HNRNPU ILF2 LMNB1 NUCLEOLIN NUP107 PARP1 PRPF31 RBBP4 RBM39 SCYL2 SF3B3 TAF4 TARDBP XRCC6

Column: elife-19032-supp2.xlsx-Extended_Data_Table_2_txt-Unnamed_3
Genes (16): DDX17 FUS H4C1 HDAC1 HNRNPC HNRNPK HNRNPU ILF2 NUCLEOLIN PARP1 PRPF31 RBBP4 RPL11 SEH1L SF3B3 TUBB

Column: elife-19032-supp1.xlsx-Sheet1-Unnamed_2
Caption: al., 2012. These experiments identified thirty-nine proteins that specifically interacted with Zfp106 (Figure 3a; **Supplementary file 1**)  Zfp106 interactors identified in HEK293T cells.39 proteins (indicated by Uniprot accession and gene name) identified with 95% confidence based on MiST score by affinity-purification mass spectrometry of FLAG-Zfp106 in HEK293T cells.DOI: http://dx.doi.org/10.7554/eLife.19032.015
Genes (39): ACTG1 C1orf116 CCT4 DDX17 FUS H4C1 HDAC1 HIBADH HNRNPC HNRNPK HNRNPU ILF2 KHSRP LMNB1 LMNB2 NUCLEOLIN NUP107 PARP1 PCBP1 PHB2 PRPF31 RBBP4 RBM10 RBM39 RPL11 SCYL2 SEH1L SERBP1 SF3B3 SFXN1 SPIN1 TAF4 TARDBP TUBB TUBB4B USP48 XRCC6 YJU2 ZDBF2
